Source: Rummagene, which extracts columns of genes from supplementary tables. Genes are given as human symbols even where the study used another organism, and not in the table's order.

Genes (7): ALDH1A1 CD44 PROM1 MME ABCG2 BMI1 NGFR
Column: 432_2023_Article_5136.nxml--Protein
Caption: CSCs in solid tumors are identified by the presence of various cell surface (CD**1**)  The major markers of the cancer stem cell subpopulations in HNSCCCD10CD44CD133CD271SOX2, OCT4, NANOGBMI1ALDH1ABCG2

Paper: PMC10587253
